Paper: PMC7077033
Gene lists read by software from the paper's tables and supplementary files (Rummagene). Names were converted to human gene symbols, whatever the organism studied; row order is not kept.

Column: Table_4.DOC-0-Gene
Caption: which each gene was silenced by using three different siRNAs. All the selected siRNAs (**Supplementary Table 4**)  Click here for additional data file
Genes (21): CDK10 MAPK1 PIK3C3 CDK8 AKT3 FLT4 FGFR1 CDK6 PARP1 PIK3C2A CDK3 PARP2 MAP2K2 MAPK3 MAP2K3 CDK9 FGFR2 MAP2K7 XPA MAP2K5 PIK3CB

Column: fonc-10-00331.nxml--Name_Gene_ID; fonc-10-00331.nxml--Gene
Caption: gene down-regulation was associated with a corresponding increase of the in vitro CDDP sensitivity. **Table 3**  Fold-changes in cisplatin IC50 after gene silencingERCC1ERCC2/XPDERCC3/XPBERCC4/XPFERCC5/XPGXPAPARP1PARP2AKT3CDK3CDK6CDK8CDK9CDK10FGFR1FGFR2FLT4MAP2K2MAP2K3MAP2K5MAP2K7MAPK1MAPK3PIK3C2APIK3C3PIK3CB
Genes (22): MAP2K2 FGFR2 MAPK1 PIK3CB MAP2K3 CDK3 FGFR1 CDK8 MAP2K5 AKT3 PARP1 ERCC1 PIK3C2A XPA CDK9 PARP2 PIK3C3 FLT4 MAP2K7 MAPK3 CDK6 CDK10
